Source: Rummagene, which extracts columns of genes from supplementary tables. Genes are given as human symbols even where the study used another organism, and not in the table's order.

Genes (15): BCHE FLT1 FLT4 HIF1A HSP90AA1 KDR LPL PIK3C2B PIK3C3 PRKCA PTK2B SOS2 VEGFC VLDLR VNN1
Column: 1753-6561-5-S9-S41.nxml--Gene
Caption: We made a power comparison for traits Q1, Q**2**  Power to identify each associated gene for trait DBCHEFLT1FLT4HIF1AKDRLPLHSP90AA1PIK3C2BPIK3C3PRKCAPTK2BSOS2VEGFCVLDLRVNN1

Paper: PMC3287878
